Paper: PMC12847502
Gene lists read by software from the paper's tables and supplementary files (Rummagene). Names were converted to human gene symbols, whatever the organism studied; row order is not kept.

Column: 262_2026_4306_MOESM2_ESM.docx-2-Target
Genes (9): CD27 KLRK1 SELL NCAM1 CD38 CD2 KLRD1 KLRC1 CXCR4
